Paper: PMC7997000 (part 3 of 4)
Source: Rummagene, which extracts columns of genes from supplementary tables. Genes are given as human symbols even where the study used another organism, and not in the table's order.

Column: pgen.1009427.s011.xlsx-Esophagus_-_Gastroesophageal_Ju-TF
Caption: SNP-TF-Gene interaction triplets in each tissue.(XLSX)  Click here for additional data file
Genes (81): TCF3, ELK4, CREM, ATF6, SP1, ZEB1, IRF3, TEAD1, RXRG, REST, HSF1, EGR2, GLIS1, USF1, PPARA, ATF2, JUN, PURA, MECP2, JUND, NR2C2, MZF1, EBF1, E2F6, IKZF2, MTF1, TP53, BCL6, NFIC, AHR, TCF4, ARNT, TRIM28, POU6F1, NFKB2, RXRB, STAT5A, USF2, ZFX, ETS1, NR2F6, MXD4, MXI1, EGR3, ZBTB7B, DBP, ESR1, NFKB1, STAT2, NFIA, ATF3, FOXO4, RFX2, TCF12, TBXT, SIX2, YY1, MEF2A, RARA, TFEB, DMRT2, CBFB, SATB1, STAT6, CTCF, E2F3, HIC1, ZNF350, IRF7, ELK3, STAT4, EGR1, TFDP1, NFE2L1, RARG, EP300, TP63, GLI1, HBP1, THRA, PRRX1

Column: pgen.1009427.s011.xlsx-Esophagus_-_Gastroesophageal_Ju-Gene
Caption: SNP-TF-Gene interaction triplets in each tissue.(XLSX)  Click here for additional data file
Genes (180): RARRES2, CHMP1A, RPS24, INTS3, LYPD5, MAN2A2, ERCC2, ZNF141, ZNF83, ZNF778, TDP1, ADI1, AP3D1, ATAT1, RCL1, RNF112, FSTL3, IL17RA, MAPK11, VPS36, RCC2, WDR89, MRPL48, UBE2O, PRPSAP1, TVP23B, CIB1, ATOSA, EBI3, CHCHD5, GTPBP2, RAB5C, VEGFB, LPCAT4, ATP6V1E1, CNN2, KIAA1614, CDK17, DDX11, FKBP7, PCSK2, SAC3D1, ZNF28, PTPA, MIIP, ITPKA, NET1, TUBA8, ARL5A, KIFBP, RPTOR, PEX26, MEN1, UBE2R2, ITSN1, NDUFB8, ZNF213, RAD51, UBE2D1, LSM4, RPL13, WDR3, NDUFA11, PIWIL2, ZSWIM1, ZNF264, SLC38A7, RPS13, SNX31, AGO2, GPI, SERPINB6, AGAP3, GFER, STX1A, RNF5, CCDC25, SPTLC1, GPC1, IL1B, FADS2, DLL4, HSF1, RBM48, DERL1, ODAD1, NARF, ITGAX, TBL1XR1, ABHD17A, MMD, IGDCC4, RBBP4, ENDOG, TAF5, ICMT, AARS2, SECTM1, ARPC4, GLIS2, PALM, PPP1R12B, TMEM242, TRMT2A, IREB2, BTN2A1, ZNF121, HMGN1, CLIC4, NUP133, RPL8, DNAJC16, CCDC159, DCP1B, PEX5, ELP1, KDELR3, TMEM220, RNASE7, RABGGTA, WDR59, DHX16, ARHGAP39, SOCS1, TMC6, H3C1, FXYD5, NAXD, VMA12, NPDC1, BMF, MPST, TRIM65, HDAC11, HMG20B, EXOC7, WDR18, SRGAP3, FA2H, MIB2, ANAPC11, NFIC, SLC23A1, CD300LG, TRPC1, TTL, GPR107, COQ7, ANKRD11, OSBPL11, TNFAIP1, DGKQ, ACE, CCDC180, GSDMD, SLC33A2, PRIMA1, CDAN1, LZTR1, MED11, WASF1, ZNF10, HSDL2, TCFL5, NDUFV3, EHF, RPL18, GMNN, SPATA20, DCAF5, CHP1, IFITM1, PSMD8, IL2RB, ITGB3BP, DAP3, SMARCD2, NABP2, FAM114A1, CALCOCO1

Column: pgen.1009427.s011.xlsx-Stomach-TF
Caption: SNP-TF-Gene interaction triplets in each tissue.(XLSX)  Click here for additional data file
Genes (47): REST, ELF4, ZNF219, GATA2, FOXP1, DEAF1, RELA, EGR1, DDIT3, NR2F2, PBX1, FOXO3, MECOM, TP53, HMBOX1, ESRRB, PAX6, TCF3, HSF1, FOXO1, SRF, RFX5, TFCP2, MTF1, STAT3, PBX2, HMGA2, TFAP2A, NR1H4, ZNF143, RXRB, STAT6, TFDP1, JUN, GATA3, MITF, FOXJ1, PARP1, POU6F1, E2F4, NEUROD1, ATF6, GTF2I, RBPJ, GLIS3, MEOX1, TRIM28

Column: pgen.1009427.s011.xlsx-Stomach-Gene
Caption: SNP-TF-Gene interaction triplets in each tissue.(XLSX)  Click here for additional data file
Genes (155): VSTM2L, LIPT1, METTL13, GNA11, MB, HNRNPM, MGA, CPSF6, KIF20B, LY6D, PKNOX2, WDR25, PPP1R7, MED9, EIF3B, CCNP, ACKR3, OGFR, XRCC6, IFI35, ZBTB46, HNRNPUL2, BCKDHB, CNOT2, LY9, KCNG1, UBE4A, SGSM1, HADHB, ZNF66, PSMA4, ZNF597, HENMT1, CSK, NIBAN2, HAUS8, NEURL1, PROSER1, SLC35F6, KLHL21, DCTN4, NUP93, TNFSF18, ZNF417, ZNF491, RUMY1, CHI3L1, RAD54L, PAF1, FBXW7, EPHB4, MEST, ABR, APBB1IP, SLC38A12, ENPP3, TOR1B, RET, PLIN3, INSR, TFCP2, UBE2S, LRRC8A, PHLDB3, ZDHHC20, ZFAND3, PSMC2, DRG2, TIMP4, LSM2, FGGY, PKM, SLC25A27, BUD23, CHTF8, TMED8, ZCCHC3, TIGD7, FBXO2, RBP4, ARHGAP1, PDF, JADE2, RXFP4, FKBP14, SAPCD2, ASNS, KPNA2, PHF10, TRIM17, TAF4, MELTF, NSMCE3, MED31, RAD18, TRIM2, GSTT1, BDKRB1, DLGAP1, EFCAB11, CENPM, TRAPPC9, MAP1LC3B, TBC1D16, PRXL2B, EMC1, WDR18, FAM131C, MAPK8IP3, GORASP1, GPSM3, SYT5, ZNF653, LRRC15, AP2S1, ZNF543, ADM, QTGAL, ZBTB17, TRIM62, NUDCD3, NUCB1, COQ8B, ZSWIM3, OPN4, UBE2T, PARPBP, LAMC3, DPP9, DCAF7, SLC25A36, PTDSS2, PRMT5, CHMP6, GPSM1, PIF1, SLC52A2, CEP68, TMIGD2, ISLR2, AIMP2, MATN2, CHEK1, GNGT2, CDC42BPB, ZNF879, ATP6V0B, APOBR, GPATCH1, GNB2, SNPH, CREB3L3, FLII, PLEKHH3, PEX26

Column: pgen.1009427.s011.xlsx-Colon_-_Sigmoid-TF
Caption: SNP-TF-Gene interaction triplets in each tissue.(XLSX)  Click here for additional data file
Genes (139): RARG, E2F3, TRIM28, BACH1, HIF1A, RXRA, MEIS1, NFIC, CNOT3, TP73, NR2F1, ATF4, HIC1, CBFB, EGR1, XBP1, ELK1, FOSL2, DLX5, SOX6, SIX4, ZFX, NFATC2, MAZ, NFKB1, PRRX1, PBX3, HOXA5, HOXA7, NFATC4, RELA, MAFB, ZBTB16, FLI1, GTF2A1, BCL6, HOXD3, GABPB1, LMO2, ESR1, STAT1, NR6A1, CTCF, VAX2, MSX2, FOSL1, HMX1, HOXA2, SIRT6, RXRB, HOXA9, RXRG, NFE2L2, NFIA, FOS, SOX8, PARP1, SOX10, PURA, STAT3, SOX2, IRF7, TCF7L1, ELF4, PKNOX2, TCF4, ELK4, TCF12, MEF2A, MAFG, CDC5L, MAF, SP2, WT1, ETS1, MITF, GTF2I, CEBPD, SP4, USF1, AHR, TEAD1, GLI3, POU2F1, JUNB, AR, RFX2, STAT5A, ARID5B, RFX5, STAT5B, NR1H2, FOXD3, MTF1, MECP2, THRB, NFIB, POU6F1, NR2C2, HOXA13, STAT2, SP1, USF2, MAFK, HOXB13, PBX1, NR2F6, MYC, ZBTB7B, NR3C1, STAT6, ZNF148, TCF3, YY1, DEAF1, PPARA, HSF1, NFIX, TCF7, NFYA, ATF6, MAX, TP53, IRF3, CEBPG, HOXA3, TFAP2A, MZF1, EP300, CEBPB, TGIF1, TP63, NFATC3, TFCP2L1, RREB1, GATA6, VDR, ETS2, REL

Column: pgen.1009427.s011.xlsx-Colon_-_Sigmoid-Gene
Caption: SNP-TF-Gene interaction triplets in each tissue.(XLSX)  Click here for additional data file
Genes (361): MMS19, CHP1, TSR3, SEC11C, CLEC16A, NOXA1, MAGI2, ZFP90, ARMC2, TCIRG1, PRRT2, RSAD1, MAP3K4, PPP1R12B, RGL3, TOMM22, SORCS2, RANBP2, TCF3, NUDT21, PTPA, TMOD3, ZNF236, CUX1, TLCD5, SLC7A9, ZNF266, KCTD5, ZNF573, PRC1, PSMB5, MEGF9, TRIM4, U2AF1L4, MOK, H2AC11, HOXA4, DDX27, DPEP1, MT1A, SLC25A39, AMN1, GDNF, LRRC45, PPP2R1A, TLE5, FOXP4, GRAMD1A, SRR, SYCP2, QTGAL, TNRC6A, ZNF230, NFXL1, CCDC25, TRMT1, TMEM248, ERMARD, ADAMTSL5, ALKBH4, EIF2S1, TMC6, NIPSNAP1, GABARAPL2, DYNLT2B, CSAD, ABLIM3, TTC8, HOXB5, BET1L, ITGAX, ATP5MF, AFTPH, LRCH4, DUSP15, HSPA1B, LCN12, BCL7C, CIAPIN1, PCBP1, PRXL2B, ZDHHC4, FGF9, HAAO, TMEM107, LRRC25, DDX23, GLI1, ZZEF1, SELENOW, TESK2, KRT222, BICRAL, TWIST2, MBD1, ABHD17A, DYNC2H1, PRF1, FSCN1, HAL, INTS11, KPNA2, PRKAR1B, CIPC, FADS1, SCGB2B2, MPRIP, MBD3, ZNF410, DFFB, MR1, PYGM, SPSB2, RSPH3, GTF2I, BMPER, EPHA2, VPS72, HSPBP1, UBE2F, DNAAF10, PPP6R2, TRIM39, RALBP1, CCDC28A, ANK2, OTUD7A, MEF2B, APOLD1, TSFM, RAB3A, LASP1, PTDSS2, RALGAPA1, FOXF1, RWDD2A, SUPT3H, ENTR1, TNRC18, ITPKB, CST3, PLEKHG6, ABCA1, DNAJB9, TET3, CFAP58, BABAM1, GALT, SF3B3, MVD, SLC39A14, MAPK11, CPSF2, OGFOD3, TKT, POLH, MRPL23, USP8, ZFP36L1, DDX11, BAHD1, BEST1, APOM, CCDC127, MCM3, RUSC2, RAD9B, HPS1, KIAA0040, RNF208, SLK, CENATAC, EXOSC2, ZNF792, MICB, HAP1, SRCAP, SNX9, PITPNC1, FLYWCH1, GPC2, SRRD, ANAPC2, TMEM41B, SPTBN1, PRKACA, PAF1, ANK3, MARCHF9, GPR155, SMG8, ZSWIM7, ACBD4, PSMG3, TCAP, POMT1, MFN2, TTYH2, CDC42EP1, RNF144A, IGHMBP2, DGAT1, PLEKHO1, CDIP1, SCRIB, REL, MAPK3, ZWILCH, ABHD16A, NLRP2, SNRNP48, RAB31, NME7, IWS1, SNED1, CYP4F11, RNF41, SMAGP, TIMM22, HES7, DHX40, LRWD1, CAVIN1, CEP68, RARRES2, PPT2, RPA1, MTFMT, HOXB2, CHMP1B, DNAJB2, YTHDF1, SCNN1G, HNRNPLL, NFKBIL1, REEP6, ZNF57, CCHCR1, GGA3, SURF4, TMEM120B, GLYR1, STARD3, PAIP1, SLC17A7, PRPSAP1, ABCF1, COX4I1, FKBP10, TMEM145, PLEKHH2, CIAO3, NKX3-1, CHST3, MAN2B1, TAPBPL, SNAPC4, CAMKK1, S100A6, INO80, ABCD2, LRRC75B, ALG12, CDS2, NUCLEOLIN, SMIM8, SIK1, DNAAF5, GPR3, SPNS1, MOB1A, ASIC1, PRPF19, PALD1, ZNF468, CLIP3, ODC1, ULK3, ZC3H7A, ADAMTS15, GNB2, TMED2, SNX19, MRFAP1, SMAD3, XXYLT1, NUP43, MYBPC2, HSD11B1L, TSPO, ICE2, MT1E, ZNF677, EMG1, SCLY, F11, RELA, TSKU, TMEM44, SMU1, ADAMTS10, PLTP, ACTRT3, JUND, CNP, DHX9, ENTPD2, NAGA, VRK1, C1QTNF6, EXOC3, DDX59, TSPAN4, CSF3, PRIMA1, GNA13, AK7, MAVS, GSDMB, STT3A, UFSP2, DLL4, TRAF2, MLYCD, FOXD3, CDC42EP2, ZNF334, RNF26, BYSL, TBC1D20, CHRNB2, PRPF38B, VKORC1L1, ASCL5, LGALS3, ZBTB9, MST1, TNFSF13, HSD3B7, SSU72, RASD2, PDE7B, SPRED1, TTYH3, DBP, PDLIM2, MICAL1, RBM15, CCDC9, APPL1, TMEM252, TSPYL5, POLRMT, NDUFS8, BUD23, RWDD4, TESK1, SLC25A10, RGS12, SUN1, CLK1

Column: pgen.1009427.s011.xlsx-Colon_-_Transverse-TF
Caption: SNP-TF-Gene interaction triplets in each tissue.(XLSX)  Click here for additional data file
Genes (128): DLX1, KLF12, HOXA9, DBP, NFYB, POU3F4, MEIS1, NFATC4, E2F7, HIC1, TCF4, SOX12, TFEC, FOXP1, TP73, EHF, RFXANK, CEBPA, ELF2, HOXA1, ATF4, HNF4G, ZNF263, DEAF1, JUN, SP2, HOXA4, RELA, ZNF219, E2F1, RORB, IRF5, FOXO4, E2F4, ATF7, MAFF, RARG, GABPB1, BRF1, HOXC10, NR4A1, DMRT3, HOXB3, FOXD3, SOX15, ZNF143, HOXB4, LEF1, PKNOX2, BACH2, POU3F3, SOX10, NFKB2, NFATC1, IRF2, SPI1, IKZF2, SOX9, ZEB1, SRF, DDIT3, RUNX1, HAND1, TCF7L1, MTF1, ELK1, RREB1, JUND, BHLHE40, DLX2, MITF, PBX2, NR3C1, HMBOX1, ELF1, HMX1, EBF3, TP53, USF2, HIF1A, POU6F1, MAFB, MAX, HOXC4, RXRG, WT1, PBX3, MYBL2, NFIB, E2F3, TFEB, ZNF217, PRRX1, NR2F2, PPARA, EBF2, STAT2, MXD4, ZBTB7B, E2F2, RXRB, SIX4, NEUROD1, TBX18, MAFK, REL, SREBF2, TFE3, E2F5, NFE2L1, BRCA1, CDX1, HOXA11, CNOT3, EMX2, GLI2, NFKB1, TFAP2A, SOX2, SOX13, XBP1, NFIA, NFYA, FOXM1, NRF1, HOXA13, HSF1, ATF2

Column: pgen.1009427.s011.xlsx-Colon_-_Transverse-Gene
Caption: SNP-TF-Gene interaction triplets in each tissue.(XLSX)  Click here for additional data file
Genes (1450): WDR91, RILP, FSIP1, PGF, PDIA5, ENO2, GCAT, PCOLCE, RAD54B, CCDC25, SLC15A1, RGR, GOLGA7B, MINDY4, OTOP2, KCTD11, EPN1, CYP2U1, INTS4, ZDHHC2, UFSP2, PPIC, CDH16, SYNGR1, BRPF1, SCN1B, MSH2, SLC12A7, SAT2, TRPV3, RGL3, KANSL2, CAMK2N1, MRFAP1, PSMG4, TMEM254, DSC2, TAP2, ANTXR1, MED16, TTC19, GALNT10, AKIP1, ADCY1, LAMTOR2, SIK1, HTRA1, TBC1D24, MICB, ZBTB7A, ABRACL, DNAJC11, USP39, CSF2RB, TMOD3, MCRS1, PTGR2, SKIDA1, CSNK2B, RPGRIP1L, EHF, SCMH1, BCAR3, FASTKD5, CASP8, ZNF79, PRKAR2B, ADGRA3, RPL23A, BCKDHB, KIAA0513, TMEM88, MSH5, SLC22A17, BCL10, BARX1, ARHGAP5, ANKRD10, RPS6KA5, SH3GL1, COG7, AHRR, AP3M2, TBC1D10A, SEL1L3, RASSF1, HNRNPR, TIMM8B, AP5S1, CDK11A, LRRC37B, OIP5, ZNF805, EEF2KMT, CCDC134, COX15, RNF26, CRIM1, ITGB3BP, CCDC62, CHD1L, TMEM102, ITGB7, SIRAL2, LHB, MPPE1, PNKP, CCDC107, MAPT, GIMAP7, ERMARD, USP19, UPK3A, SLF2, USP2, EGFL7, ZNF20, SLC37A4, DEFB1, RAP1GAP2, CYP27A1, ANXA9, SINHCAF, NR2C1, AHCY, NT5M, APC2, AHCTF1, PFDN5, WLS, ISCA1, CYTH4, CD37, LIMK1, CBR1, PRKACA, PPDPF, AP3S1, LDLRAP1, FUZ, DIP2C, ZNF600, NPTX2, PIP4K2B, TRAPPC10, UBE2K, KATNB1, OXLD1, EPN3, KREMEN2, EML6, NUDCD3, EPHX3, GPALPP1, EPHX2, MAPK3, RNF6, DNAH6, CFL1, BSG, FAM161A, VWA1, OTOP3, DMC1, FAM221B, NPHP4, FAS, TSC22D1, NUMB, TMED5, SLC7A9, CREBL2, MRPL9, HOXB9, TSLIG1, ETV7, LSM2, PRELID3A, FUT6, NAALADL1, RUFY2, PLAGL1, OSTF1, SPESP1, ZMPSTE24, CLCN2, TSEN2, UBE2O, FBXL22, ESYT1, CDCA5, TMCC3, GPR68, MYBPC2, KCNJ11, SIRT7, PAFAH1B1, SYDE2, WDR53, DNAJB12, CARD6, ABCB6, SNED1, ECD, IL27RA, MVB12B, UBASH3A, SEMA5A, SYNJ2BP, DCLRE1C, GIMAP6, DENND3, PGP, INPP5B, UQCRH, ZBTB22, ASAH2, NUP85, LRRC75B, COBL, WFDC1, ZSCAN31, FGF18, LCORL, DNPH1, SPAG4, ALMS1, COXFA4L2, ZNF746, UBXN1, KRABD5, CYP4F11, SPNS1, GDPD5, PNPO, PRKAG1, ENPP5, DUSP14, SLC12A4, GOLGA3, ZNF774, KNDC1, BLMH, NUP98, TUBG1, FUT2, SUPV3L1, EVA1C, EID2, MIB2, XAB2, CIAO3, MADCAM1, NRBP2, ARFGAP1, ZNF606, IER5L, MYO9B, EML3, AP4B1, MOB3A, TNFSF14, DVL1, RASEF, MTFR1, SLC25A40, FER, EXOSC5, GRAP2, PLA2G6, AOX1, DSN1, ZNF799, AAGAB, TMEM42, ISLR2, ALDH3A2, HSPH1, NELFE, CREBBP, TRIM26, ABCD3, TELO2, CXCL16, HEBP1, TACC1, CEP250, EXOC3, ZDHHC12, DHX38, L3MBTL4, TIAL1, PRND, HMGXB4, GJB2, IGF1, ZSCAN16, NDUFA3, NSA2, PRR13, GLYATL2, TREH, USP31, CNN2, PRXL2B, LTBR, LDHD, XKR6, LIMD1, TIGD7, CCDC124, RNF34, TM2D3, MGST3, EMC10, CASKIN2, LRTOMT, ELP1, LSR, SLC5A4, RPS3, S100PBP, ZNF611, CRAT, SLC25A29, BBC3, SSTR2, TBXA2R, ZNF45, GALK2, SLC17A4, ELANE, ZACN, DDX39B, TRIM27, NRL, ABCG1, PSEN2, VPS33B, NUP188, SHF, CHUK, PHF12, DNAJC4, FIS1, PCSK4, KLF14, SPATA33, S1PR2, STAT4, KIFBP, APOL6, RFX1, FBXO44, KISS1R, LNPEP, SULT1C2, CCNI, ALAD, TMC6, LY86, SPNS2, CCDC9, RBBP8NL, PRELID1, ARPC4, ZNF473, MIIP, WDR1, PIGT, GPHRB, STX12, CCDC57, LAMTOR1, ZNF764, APMAP, OMA1, BANF1, GDPGP1, SNRNP27, PITPNC1, SACK1E, BAK1, HTT, HDGFL2, RETSAT, CD44, TK1, SNAPC4, RMDN3, PPP1R1B, FOXJ1, DOCK8, PLLP, ZNF585A, RPS6KB2, PLOD1, SNX13, SPTSSA, RAB6A, ADH4, PIGB, HMCES, ICAM1, MIF4GD, SAMD4B, SULT2B1, BSPRY, UBR5, CCDC85B, LPAR1, SLC25A34, AKT2, MAPK10, ATP1A1, TC2N, GPR146, SULT2A1, RPS6KL1, HSBP1, UCP2, SERBP1, HJURP, METRN, ARHGDIG, IL10RA, MT1F, SDC4, CLIC3, ABCA2, PIGR, LGALS9C, FAU, MAP3K1, UNC79, TFF1, SOX7, ATP8B3, F10, RPUSD2, SAFB2, CEP85, EHD1, RASSF5, NIPSNAP3A, REXO1, ZNF416, CASP7, APOBEC3C, MLXIP, TXNDC17, PWP2, IMMT, ZDHHC4, HBEGF, APOBEC3A, HYKK, SEC23B, MTA2, ATP5MC2, DENND2B, RAB8A, SLC41A2, RHOC, GTF3C2, SPRYD4, CPNE5, TMEM132A, NFIX, TMEM51, HSPB9, ATRAID, H3C2, SLC25A23, BRD10, METAP1D, RRAGC, BLTP1, RABGAP1L, FGF22, SAP30BP, RALGPS2, ZNF471, NLK, CARD8, MOCS3, PEX12, MYO5A, CHAF1A, ATP23, FBXL20, UTS2B, FYTTD1, BICRA, ACAP3, ANKRD13B, ZCCHC14, RNF149, DST, TRPV6, PPP4C, CABLES2, CEP57L1, ZNF454, BTBD7, RAD51C, RWDD3, ADARB1, UTP6, TMEM182, TMBIM1, LENG8, AK1, TMEM176A, ADGRL1, TRRAP, SCCPDH, CTDP1, GTF2E2, ZDHHC7, NDEL1, AFAP1, NIT1, FCHO1, CAPRIN2, ZNF280B, PPCDC, SNX9, NRARP, PLIN3, GCSH, UBA52, SCARF1, ZBTB5, RIPK1, FKBPL, KDM3A, ENTREP1, SLC25A22, MMP23B, DUS3L, HERPUD1, MC1R, TSKU, ZBTB12, ANKRD13A, QPCTL, POLR2A, TK2, KCNK13, ZNF511, ATF6, ADGRG3, ARHGAP45, GAL3ST4, ZNF140, APBA3, ZBTB32, PDGFA, ADPRM, XRCC3, CREBRF, TP53TG5, ARL4D, LPGAT1, TMEM52, POLR2I, RALY, AP3D1, APOD, H4C16, CHMP7, LRRC25, BCL2L10, ADCY9, EXD3, CCL27, ADCY6, AP2S1, CIRBP, PCF11, CTSD, DNAAF11, CACFD1, SLMAP, RBM47, EYA3, LACC1, TCF3, USH1C, ASCC2, CSF3, CARD11, FOXJ2, C1RL, CYP39A1, PRR3, AVPI1, PRKCI, MYOM3, PITPNA, KCNG1, ZNF205, LPIN3, ESPNL, CYP3A5, PEX16, CAB39, TYK2, KDM8, TRPT1, MEX3D, TRPM4, CSK, TSPAN15, GNA12, RBM42, CHST5, AK7, SLC25A51, MRPS18B, FRAT1, MYO1E, FSBP, ANKRD18A, SYDE1, PTGDS, COL6A1, PTPRM, ZNF587, CWF19L1, ATP2A3, ZSCAN21, SLC45A4, GADD45B, P4HB, STK4, NSUN4, MED9, VWA2, CHAF1B, LMBRD2, FGF11, MAD2L1, PTS, ISM2, CCDC170, EDN1, CLDN7, INPP5K, ARHGEF28, IPO9, BAIAP2, PPP1R18, PSMA4, GALNS, OAS3, ZCCHC10, ZBTB16, EML1, GPR37, P2RX7, KRTCAP3, MIDN, DDX46, CRTC1, NCOA5, FAM114A1, TBX21, UMODL1, MNX1, ACAA2, ZNF548, PTPN7, MFN2, RELB, ZNF671, CDC6, PPP1R37, ARPC2, TUBAL3, ZNF264, SLC35E2B, GIPR, CBFA2T3, VAX2, TSPAN33, SNAP23, NECTIN2, AQP7, ZNF816, GET1, RAB27A, CSNK1G2, PSMG3, UBTF, DNAJB5, SLC35E1, ECE1, HIP1, LAMTOR4, CLYBL, DPAGT1, ATP5F1E, PSMG2, CCDC8, COPE, SDAD1, PON2, VAMP5, NLRP6, BRD3, FARP1, ZFTRAF1, ADAP2, IRF3, ZNF823, ZC3H11A, COTL1, HACL2, NCCRP1, DIDO1, SLC45A1, ZNF304, SH3BP4, NUPR1, KCNJ5, LMOD1, ATP5PO, LSM4, EIF4G3, MYL3, MTOR, SNRPD1, CYP3A4, JPH2, PHPT1, HMOX1, ZNF623, GNB2, CASZ1, OXSR1, IFT22, ZSCAN1, RAD18, SCD5, BMP8A, CARHSP1, PPP1R14C, CAMKMT, NR1H3, UGGT1, ATP8B4, PRR14, DNAAF1, ZNF34, NACAD, ING1, RHEBL1, DNASE1L3, PROC, FLYWCH1, ST6GALNAC1, PNPLA7, OPLAH, ZNF594, RNF181, TFCP2, TMEM97, UPF3A, HSD17B14, TLCD3A, ZNF333, MKNK2, IFITM2, CHRNB1, BLM, ZNF7, KIAA1143, PUSL1, RBM8A, IER3, WASHC2C, SRR, DEPDC5, CLDN23, PTGER2, ACVR2B, SHISA5, IWS1, CATSPERG, GTF3C6, BTNL8, SRRM2, ATOH7, RABIF, RNF167, PCLAF, RAPGEF5, SLC25A16, RFX8, TP53INP1, NEURL2, VPS16, LARS2, TMEM161A, TOMM40L, MBD1, IRS2, ZNF783, SLC4A11, MPND, ATP6V0E2, KLHDC10, SMDT1, PSKH1, PRR12, COL18A1, PPP1R16A, POU2AF3, SKA3, ZNF248, FBXO42, FANCA, TOLLIP, PLXDC2, HSPB1, ARVCF, TRAF3, PYROXD2, LSM1, AKNA, CLDN9, SYTL3, RPL38, SNAPC5, RAB40C, GPX4, ADAMTS7, BMP1, EIF4EBP3, PIGU, POGK, PNPLA2, FLACC1, NEURL4, MYADM, TMEM252, VGF, ECHDC1, DNAJC16, TESPA1, KRT86, CCT6A, DMPK, METTL27, SP140L, LRR1, TMEM181, TCOF1, MOSPD3, ZNF274, PMS2, FHDC1, PIEZO1, KRT8, ZNF300, TRMT2A, PKN2, SIKE1, HEMK1, ELAVL1, PIP5KL1, PSMG1, PSORS1C1, RPS11, TNS3, RECQL5, NUDT5, SLFN13, HEYL, RPTOR, ZNF44, NBPF1, TCFL5, ACTR1B, BLK, EVI5L, FABP5, TSC22D4, FLVCR2, YLPM1, NRG4, SCN8A, TOR1B, MT1G, DIPK1B, SLC25A1, SLC52A2, ZNF575, IZUMO4, LTBP3, C1R, AK4, TRMT61B, ERLN, TMED10, DUSP23, SLPI, LY6E, DECR2, MAMDC4, UBE2I, FAM53B, COMT, PODNL1, PTDSS2, ZNF502, ZNF500, SLC1A2, RRM2B, TLE3, RHOF, EMID1, IGFL4, SECTM1, HNF4A, SLX9, KCNC4, FADS6, APOBEC3B, SLC35B4, GTF3C4, TTLL1, SPDYC, IZUMO1, ZNF326, SMARCC1, SLC43A2, GCC2, HPCAL4, SERTAD3, YEATS4, RPL18A, GSDMB, MYH9, SERHL2, SSH3, DAPK3, BFSP1, SLC35B2, VTI1B, IL2RB, INO80C, NAIF1, DDX20, RNPS1, RPL6, OSM, KDELR3, CEACAM21, DDX51, HLA-B, NPR2, ADCY3, SLC9A8, TMED4, SLC71A2, HAX1, PTTG1IP, NOL6, MORN1, GPANK1, FBXL6, EI24, FBXO6, SORCS2, KMT2B, DPY19L4, NFKBID, STPG1, PTGIR, ZNF790, SSR2, DBF4, GIMAP4, ASRGL1, ARNT, NXT1, RIMS3, METRNL, ZNF266, DHX16, TMEM220, GRK4, LRRC61, MRPL10, ZNF573, NUSAP1, PITPNM2, KLF2, RAP1B, NUDT16L1, PRKD2, H2AC13, NOC4L, NEK5, RNF19A, RAET1E, AHNAK, N4BP2, FRA10AC1, PUF60, HAGHL, TUBB, CSTF2T, MUS81, H2BC21, WDR18, ERI3, HOXB7, TSPAN9, RPS16, EFHB, LIAS, MROH6, CHMP1B, SPIDR, TENT4B, SPATA2L, LRRC42, ARHGDIA, MYL12B, BICD2, PRCD, ZNF772, STAT5B, YWHAE, SLC25A10, LAMC2, TTC38, SRP54, PLEKHG2, EFTUD2, TCF7L2, FLCN, ZNF567, TRIM28, IL1RAP, CEBPB, NUP88, GCLM, CDC45, HIF3A, ZNF707, MPG, SF3A2, TMEM185B, BMPR1A, OGA, GGA3, LMTK3, HES6, TMC8, SCRN1, KBTBD8, BET1, PTPN22, BAZ1A, DDX10, TJP2, PEDS1, CCDC102A, MICA, ATAT1, KLHL42, TAF4, PRDX3, NCAPD2, MKNK1, NUDT14, STAM2, RBM12B, LRRC23, ANGPTL2, RGS10, NR2F6, MRE11, CDC42EP2, IRF8, TIGD3, RNF24, TP53BP2, SLC5A2, ISCU, PUS1, LLGL1, DSCAML1, PACRG, FN3K, POM121C, DIPK1A, ZNF595, ZKSCAN3, ZNF628, MEF2A, CAMSAP1, SESN1, THAP8, KIF14, ZFP36L1, SNX2, LUC7L3, RHOT2, CRK, ANKRD33B, TRAF1, OAZ1, LLPH, BCAT2, LYRM4, PRRC2A, CTBP2, GIPC2, G6PC1, PC, TMCC2, NANS, NCAPH2, S100A14, AMDHD1, UBE2G2, CENATAC, CDK5RAP3, GBP5, SGTA, TM7SF2, TMEM141, ZNF410, ZNF664, MICALL1, HIF1AN, SH3BP2, CEP170B, PFKM, SPRED2, NPC1, ADAMTS17, KCNAB3, PSCA, CNOT9, MXD3, YBX2, GAS2L1, RORB, ARID4B, RETREG1, HRCT1, SCAMP5, EXT2, TRIM9, SPATA18, NKX3-1, WRAP53, SLC38A10, SLC6A19, PSMB4, CCL3, ADGRG7, RIC8A, IL17RC, RAB11FIP3, RNF216, RNF14, RIC1, ACD, SOBP, SLC39A14, SSBP4, RNASEH1, PPP1R15A, ANKRD63, CLASRP, PHIP, SPATC1, TGM5, C2CD4D, GRB7, SAMD11, FSD2, UBE3A, PDLIM1, CD2BP2, PA2G4, FNBP1L, MAD1L1, CD38, HAAO, TMEM198, TMEM63A, TRIB1, CNTNAP1, PITPNM1, OSBPL10, GTSE1, CAPN12, STX5, SF1, MCAM, PUM1, SH3GL3, MTFR1L, EVPL, DNTTIP2, NUCB2, SLC26A1, YJU2, PCYOX1L, MT1H, TMEM53, TRAPPC3, BEST1, PRR15, EPB41L2, RNF44, MAP2K5, ZNF778, TIMM13, NDUFS8, ME1, EDC4, CFD, TMEM80, FKTN, SNPH, KMT5B, RNF146, SPATC1L, SOCS3, RAB15, GGCT, AFMID, HYCC2, FCRLA, TOR4A, BRD9, SNX5, XAF1, KCTD21, SETD2, TICRR, FCGRT, ENTPD2, KEAP1, CA11, GATD1, CTSF, EFS, FBXO33, B3GNT3, RCN3, DLGAP1, ADCY7, GNAI2, UBN1, NELFA, VAV2, DMXL2, ATG7, CBX2, CRYZL1, TOMM7, NT5C, DEAF1, PANK1, MTUS1, CCDC92, CCDC106, METTL16, CFAP43, ZWILCH, PAXIP1, RBM38, GADD45GIP1, CXCL14, CCDC110, DENR, KCNE2, ADIPOR1, ZNF283, ZBED11, USP30, LYSMD3, TBL3, TRIM65, LRP5, GAPDH, GRK3, CHD4, R3HDM4, TTBK2, FOXC2, CPPED1, RNPEPL1, SOD2, KCTD17, ESRP2, MEF2B, SIRPB2, TRAF5, SLC1A4, GMFG, LGI4, PI4KB, ZFYVE28, CACNB1, NIPSNAP3B, CBY1, OTUD3, AMIGO1, SLC22A3, GALR2, TNFRSF1A, APOBEC1, LSM7, TTYH2, AJUBA, MINK1, LZIC, MAN2A2, MRPL41, UAP1L1, PWP1, HES4, PPP4R1, DNAJB14, ANKAR, CACTIN, HPN, ZFP69, SIRT3, UBA7, ITPRIP, PKDCC, RBFA, ASIC1, ABCF2, TPCN2, LRRN4CL, D2HGDH, SGPL1, SELENOT, ANGPTL4, LMAN2L, UXS1, MATN2, SOCS1, MIGA2, ATAD3A, FAM110A, PPP1R14D, YBEY, RHOD, YARS1, DNAAF5, PHKG2, PPP2R5B, GABBR1, ACTR8, AIF1L, LMTK1, LYST, ZNF559, ZNF513, HLA-DMB, LSM14A, IFT172, ASB1, SLC25A35, GOLGA5, SP2, WIPF2, CEBPD, TRIM4, DRAP1, NIPSNAP1, ZG16, SLC1A1, HSPB6, GHR, HAUS5, NDRG1, TTF1, TRIP12, CORO1A, FANCG, NAA38, MIER1, RNASE7, SLC16A1, STK24, SYT7, TLE2, AKR1A1, CAT, KNTC1, TSC2, PCYOX1, SEMA7A, BTF3, FBXO7, MRPL11, UBE2E2, MTA3, GRK5, WASHC4, TRIP6, NFKBIB, CRIPT, GRPEL1, PEX13, C1S, VAMP1, IQGAP1, RECQL4, SNRPB2, TUBG2, DLL1, MRPL24, ARSA, SENP3, KAT5, MRPL27, QRFP, HSDL2, PDE9A, HSD3B7, DNAJC13, CENPN, ZNF385A, GNG3, H3-3A, ACOT7, EIF2AK3, KYAT1, PLEKHG3, POLR2M, KLHL26, GSDMD, TEP1

Column: pgen.1009427.s011.xlsx-Heart_-_Left_Ventricle-TF
Caption: SNP-TF-Gene interaction triplets in each tissue.(XLSX)  Click here for additional data file
Genes (116): GABPB1, ATF6, MAX, MAFF, GTF2I, MTF1, HBP1, LEF1, MEIS2, TCF7L2, NR2F2, GABPA, E4F1, KLF4, FOXC1, RXRB, FLI1, TP53, TGIF1, ZNF263, HSF1, ELK3, CEBPD, ELF4, ZBTB33, STAT6, EHF, STAT2, RARG, ESRRA, NFIB, FOXO3, BCL6, KLF15, DEAF1, AR, ATF2, SPI1, MEIS1, MXD4, MZF1, MAZ, TFEB, TBX18, IRF3, SP1, MYC, TFCP2, GATA4, RBPJ, TEAD1, EBF1, NR2F6, TCF12, EP300, ARNT2, HAND1, PBX1, RELA, REST, MECOM, ZNF148, FOXF2, TCF4, THRA, EBF2, THRB, E2F3, NFE2, NKX3-1, DMRT2, FOSL1, TBX15, SREBF2, ESR2, TFDP1, SOX13, ELF1, NFATC3, CEBPB, MEF2A, E2F5, USF1, NFATC4, FOXJ3, TAL1, RARA, E2F6, SP3, NFYA, TFE3, NR2C2, HSF2, NR1H3, HIF1A, E2F4, FOXO4, NRF1, CEBPG, PARP1, MAFG, SOX18, SIX4, STAT5A, MXD3, HES1, ERF, POU5F1, TFAP4, SREBF1, ZNF384, USF2, AHR, GATA2, TCF7L1, DMRTA1

Column: pgen.1009427.s011.xlsx-Heart_-_Left_Ventricle-Gene
Caption: SNP-TF-Gene interaction triplets in each tissue.(XLSX)  Click here for additional data file
Genes (350): TUBB6, PRODH, CEP192, DENND4A, SAMD1, CRKL, ST7, THAP7, DET1, ZSWIM8, SMOX, GIMAP7, CASS4, MFAP2, GALNS, EMG1, PIGK, WDR18, HMG20B, MTFR2, SLC6A1, E4F1, HMGCR, HARBI1, ELP5, UTP25, SERHL2, EIF2B1, SART3, IPO9, PNKP, GOT2, SEPTIN7, CNGA4, PSME1, MUC1, GAMT, CCDC28A, ZKSCAN4, NACC2, AUH, RBP7, RPAP1, RAB11FIP5, FZD5, PRKAG3, HLCS, SMNDC1, MAP6, PRDM15, ZC2HC1C, FHOD1, RAD17, ZNF691, PDXDC1, PEAK1, TMEM160, CMYA5, ARFGAP2, NDUFAF1, PSMB5, TMEM108, CNN1, MUS81, DBH, MEOX1, DSG2, RASIP1, SEZ6L2, HES7, TNXB, ACADM, ENPP4, DHTKD1, RSPH9, THADA, SSR2, BRD7, CACHD1, PEX5, COTL1, TLE3, WLS, TMEM42, KIAA0753, RABGAP1, SYT13, IER3, COL18A1, KIF26B, ZNF669, PM20D1, ADAMTSL1, FKBP1B, MFHAS1, UCHL3, MTA2, ATF5, DNAAF3, SNRPA, STARD10, ZNF331, BSCL2, TCF20, SOCS1, ITFG2, KMT5A, NANOS1, ZNF362, TMEM185B, WDR91, SRP72, PLCD4, FBXO38, CORO2A, CLTCL1, GPR162, KIFC3, EEPD1, LZTS2, PIK3IP1, PRELID3B, MYOM2, EEF1AKMT3, CDC42SE1, COLGALT1, CMBL, ZNF627, RCL1, MED16, GPER1, LGALS4, C2CD4C, GNL1, BRPF3, TMEM234, PI4K2A, CCDC127, IL17RA, ANKS6, ZNF589, ULK4, FOXS1, RNF126, TMED10, SP4, ZNF777, JUN, SACK1H, SLC44A3, CD55, TMEM175, PDCD4, PRRT1, MYO15B, ALG1, NTN4, TMEM259, HSPA1L, ZNF143, TAF11, AGTRAP, RPS14, FKRP, RASGRP3, TCN2, AKNA, HSDL1, LMAN2, GTF2H3, RWDD4, ANKRD37, PDCD5, TRIM39, TMEM141, MICAL3, RPL7A, DNAI1, PRDM4, GPSM3, ATP11B, PHB2, RPL30, ZNF699, PPP1R14A, IL22RA1, CHSY1, TMEM258, DPH7, RIPOR3, NR1H3, PGAP6, WDR43, PLAUR, EHMT2, NDC1, BMS1, ADM5, MYD88, SLC30A6, SNRNP27, ESR2, BAG5, OAZ2, UBE2Q1, ANAPC2, FLI1, DDX50, GNE, GRWD1, RAB5B, CERS2, CDC42EP3, COL5A3, ATP5F1D, FMN1, ZNF419, FNDC3B, NBPF1, KY, NUP62, STX10, NUP43, ELANE, PDGFB, PNKD, TEN1, CCDC81, SZRD1, YWHAE, VPS37D, BTBD6, ARNT2, DDR1, ERCC2, GLUL, AQP11, RAB2B, PIH1D2, RNF44, CARHSP1, GPR35, HCST, MRGBP, ACBD4, NDUFA3, QRFPR, GLUD1, LSM2, F2RL1, MAP3K9, KLHL18, ODAD3, PER1, TULP2, RIPK4, TRIM66, OSBPL2, SNX19, CIB2, PLEKHD1, MAP3K8, DYNC2I2, TAPT1, SPDL1, RPA1, FAM171A2, EFCAB11, ETV4, PVR, SNCB, CD320, SLC7A2, MSTO1, TTC12, RHBDF1, ENG, ZNF700, PTCD3, DUSP18, CPEB4, RPS3, SRP68, USP35, NPC2, CRCP, INO80, TICAM1, ZNF347, MX2, RILPL2, PUM2, NAGA, TIMM50, PIGV, TPPP, ZNF554, NR2C2AP, POLR2E, FXN, LRIF1, FBXW5, MRPL1, VSTM4, SLC25A25, ABCF1, ZFPM1, CENPC, ACTR5, CPT1B, ANKRD24, MED1, RSPH3, RPRM, SS18L2, PTPN9, GLI4, DDAH2, MPG, GJC1, CHST3, SUMO1, ISG15, BLTP1, MRPL51, TPGS1, PARP11, METRN, ZNF454, SPATC1L, CPNE1, NPAS2, NRM, XPO7, VAMP1, CATSPERT, FAT1, DUSP8, SLC25A4, CLSTN1, NCEH1, PALD1, DENND5A, CELSR2, TNS2, KIF20B, MTAP, PRMT5, SMG6, ZNF84

Column: pgen.1009427.s011.xlsx-Brain_-_Cerebellum-TF
Caption: SNP-TF-Gene interaction triplets in each tissue.(XLSX)  Click here for additional data file
Genes (6): SIX4, RBPJ, ASCL1, MEF2C, RXRA, RXRB

Column: pgen.1009427.s011.xlsx-Brain_-_Cerebellum-Gene
Caption: SNP-TF-Gene interaction triplets in each tissue.(XLSX)  Click here for additional data file
Genes (19): ICE2, SF1, STK16, B3GALT4, ZNHIT3, TRNT1, NDUFAF6, LYPLA2, HSD17B8, RAPH1, FAU, TBC1D16, REC8, PEX5, DCTN4, DCLRE1C, TMTC2, ZNF302, NENF

Column: pgen.1009427.s011.xlsx-Artery_-_Aorta-TF
Caption: SNP-TF-Gene interaction triplets in each tissue.(XLSX)  Click here for additional data file
Genes (132): LMO2, SP4, PPARG, NKX6-1, YY1, BRCA1, FOXL1, NFATC1, MZF1, NFIX, RFX3, NFKB1, ERF, NFE2L2, HOXA4, HES1, NR2F2, GLIS3, SOX5, SOX9, ATF2, TBP, DDIT3, ELF1, EBF2, IRF7, TFCP2, SOX4, MECOM, ERG, NFIA, STAT6, BHLHE40, AR, ELK1, NFYC, ZEB1, ZNF350, SIRT6, POU6F1, GLI1, MECP2, NR2C2, TFEB, ARNT, KLF12, LHX6, ELK4, TRIM28, STAT4, PAX8, JUND, HSF1, PPARA, DEAF1, EPAS1, ZNF143, NFIC, RUNX2, TP53, RFX1, REST, EP300, IKZF2, GFI1, NFYA, SP1, HAND2, REL, PBX1, HOXB4, GTF2I, CBFB, PBX3, ESR1, MEIS2, ASCL1, EBF1, PITX1, GABPA, TFAP2A, STAT5A, ATF3, CREB1, NR1H4, BPTF, RUNX1, ELF2, IRF4, RARA, SRF, CEBPD, HOXD3, EBF3, HOXA1, CREM, MTF1, MXD3, NFKB2, RREB1, STAT3, CEBPA, TFDP1, ETV7, SP2, MEIS1, HOXB3, CTCF, HLF, BRF1, ETS2, ZBTB33, FOSL1, E2F6, DLX4, NFATC3, MEIS3, ZBTB7B, PARP1, GLI3, SOX18, HOXB6, SOX2, RFXAP, ZNF423, RXRA, CEBPB, RUNX3, IRF3, NRF1, ARID5B, MEOX1

Column: pgen.1009427.s011.xlsx-Artery_-_Aorta-Gene
Caption: SNP-TF-Gene interaction triplets in each tissue.(XLSX)  Click here for additional data file
Genes (356): CRTAC1, ACER2, LRRC25, RRP36, GALK1, RPL13, ZNF175, PRPSAP1, BSCL2, GARNL3, SMAD6, IRAG1, STOML1, ANKRD22, RAB6A, TAF4, TNFRSF10A, ROM1, VPS13D, USP47, BCL2L12, SLC39A4, MARK3, PPP1R13L, CCDC28A, RHOT2, BSG, ZNF554, CAVIN2, HMBS, LRP1, CENPP, PPP1CA, CHP1, KIAA0513, SMU1, ZNF132, BRAF, NFATC2IP, SHKBP1, ZIM2, ACBD7, CDC34, B4GALT1, IL1R1, PXDC1, BBS12, GNG10, MXRA8, ZFP14, BRSK2, EPS15L1, ZNF845, PLK2, PRR14, ITGB1BP1, ANGPTL2, TRAPPC1, SF3B6, TXN, EIF4G2, DRG2, ZFHX2, CTSL, PTCD1, ACAP3, BAG2, RAB20, H3C4, PPIL2, NFIX, ZNF69, IRF2BPL, TRIM41, OLFML1, PPP2CA, CIAO2A, TMOD1, NFASC, OGFOD2, TMEM109, TREM1, RIMS3, JPH2, MAPKAP1, PSMG1, TNKS2, SLC66A2, FHIP2A, DOCK10, CEP250, VEZF1, ATP2A3, KRT7, NFKBIL1, NPC2, PRKACA, SYNGR1, NFKBIE, TMEM237, SACK1H, ZNF141, MKNK2, GPRC5C, ZNF302, NCS1, TOB1, SRP14, STOX1, LY6E, SCMH1, KY, SMCR8, SCRIB, SLC37A1, ALDH6A1, SLC41A1, MRFAP1, ATP2A2, HMGN4, STXBP3, BRD1, ZNF671, AANAT, PIH1D1, CBLN3, LVRN, KIFC2, VPS37C, RFNG, IL4, VASP, VASN, LRRC75B, PDE9A, TMEM184C, PSMD6, PNPO, SLC25A45, ZNF611, GGT7, BAZ1B, PER2, DESI1, PTTG1IP, CKB, KMT5B, AP3S2, ASPSCR1, PCGF3, SRFBP1, MUL1, SAP130, IDH2, UBL3, TNXB, CHD3, STK17A, SPEF2, MAP4K3, ENGASE, ZNF707, AMBRA1, BAD, DNAJC17, CTDP1, TUBG2, PIP5K1C, DGCR2, CSNK1G2, RBFA, INO80C, LDLRAP1, TMCO4, ZNF766, ZC3H12D, TCEA3, CCDC42, NDUFS8, VPS9D1, OLFML2B, SPATA13, TMUB1, ANKRD36C, LCN12, IL11, CLIC1, COTL1, FAM204A, ZFP69, CD44, GLIPR1L2, TMEM80, NOS3, PTDSS1, IFT81, TBC1D24, YAP1, NUAK2, C2CD2, MRPL4, KAZALD1, GPX1, RIN3, LGALS3BP, ARNT, SCAF1, HSBP1, RHPN1, EMP3, MAMDC4, INTS13, XKR8, ARID3A, ZNF841, CAMSAP3, EIF2B2, CDH13, FCGRT, TSTD1, POLR3H, PELI3, CYP27A1, THOP1, NRM, UNK, ACOX1, PEX14, VAMP1, THAP12, TMBIM6, CDC42BPB, FERMT3, ZNF350, TAF8, RNF170, SBF2, SAMM50, STMN4, ZNF487, TSPYL5, LFNG, H1-2, SLC4A8, SLC35E3, SMYD4, REEP6, ELOVL1, MOCS3, ESS2, OBSL1, ASB2, SAXO6, EVL, AIP, ZC3H7A, FAS, CDS2, H1-4, SARAF, G3BP1, SUCO, TICAM1, SYT8, LIMCH1, CYB5A, DIAPH1, BTBD2, SNX1, NUP43, ASB8, TUBA4A, PWWP2B, CWC15, FAM20B, TLE2, GRN, NTAN1, CD274, KRT20, DMPK, SCUBE2, COL13A1, DAGLA, RMI1, ZNF532, NTRK3, WDR91, RERE, SP2, MOXD1, MLX, CPNE1, ZNF584, JAK3, SYNPO, FAM20C, ANAPC16, GZF1, NUP54, P2RY1, NEK6, SLC22A5, ECH1, RNPS1, ITGB4, C2, UQCR11, TICRR, ZNF578, LRRC3, SLC33A2, AMT, DCLRE1C, SYNE4, CHMP1A, RIPK4, UFD1, ERMP1, COX20, RABIF, ZNFX1, SLX4, MROH6, AGER, LAPTM4B, RPS6KL1, MRPL43, CATSPERG, DGUOK, TREH, CTTNBP2NL, LSS, RLF, CEBPE, FBXO3, ABHD4, SLC38A2, GGCX, SEC13, DDAH1, STAT3, HIF3A, AMPD3, TMEM14C, IRF7, KIAA1958, ANKRD24, LBX2, PTGIR, DPM1, ADAM32, LSM7, INO80, MAPK13, SDHB
